Paper: PMC4538196
Gene lists read by software from the paper's tables and supplementary files (Rummagene). Names were converted to human gene symbols, whatever the organism studied; row order is not kept.

Column: ejhg2014255a.nxml--Gene
Caption: the 98 SNVs showed significant allelic association with obesity with a nominal P-value 0.05 (**Table 3**)  Associations of five SNVs with obesity in the first and second runs of validation and in the final analysisSYPL2GNAT2LRRC31RIPK3TMPRSS9
Genes (5): GNAT2 LRRC31 RIPK3 SYPL2 TMPRSS9
